Paper: PMC9139988
Gene lists read by software from the paper's tables and supplementary files (Rummagene). Names were converted to human gene symbols, whatever the organism studied; row order is not kept.

Column: cancers-14-02549.nxml--SOCS
Caption: progression, and regeneration. Each SOCS protein and the liver-related signaling pathways are summarized in **Table 1**  A summary of the SOCS family in liver diseasesSOCS1IFN-gammaSOCS2SOCS3insulinG-CSFSOCS4SOCS5SOCS6SOCS7CIS
Genes (9): SOCS3 IFNG SOCS4 CISH SOCS6 SOCS5 SOCS2 SOCS7 SOCS1
